Paper: PMC12365610
Gene lists read by software from the paper's tables and supplementary files (Rummagene). Names were converted to human gene symbols, whatever the organism studied; row order is not kept.

Column: CNR2-8-e70283-s001.docx-0-Gene
Genes (25): BARD1 BLM BRIP1 CDH1 CHEK2 DICER1 FANCM MCPH1 MLH1 MRE11 MSH2 NBN PALB2 PMS2 PPM1D PTEN RAD50 RAD51 RAD51B RAD51C RAD51D RECQL STK11 TP53 XRCC2
